Gene lists read by software from the paper's tables and supplementary files (Rummagene). Names were converted to human gene symbols, whatever the organism studied; row order is not kept.

Genes (28): AMER1, APC, ATAD3A, ATAD3B, AXIN1, CAVIN1, CCDC88A, CEP170, CLTC, CMAS, CTBP2, CTNNA1, CTNNB1, ERBIN, HERC2, HSPD1, JUP, KIF2A, KIFC3, MAEA, MAP7D1, MIGA1, NEURL4, PKP2, SACK1B, SKP1, SSBP1, WDR26
Column: pr200740a_si_002.xls-APC_interactome-ENSG
Caption: pr200740a_si_002.xls

Genes (29): AMER1, APC, ATAD3A, ATAD3B, AXIN1, CAVIN1, CCDC88A, CEP170, CLTC, CMAS, CSNK1A1, CTBP2, CTNNA1, CTNNB1, ERBIN, HERC2, HSPD1, JUP, KIF2A, KIFC3, MAEA, MAP7D1, MIGA1, NEURL4, PKP2, SACK1B, SKP1, SSBP1, WDR26
Column: pr200740a_si_002.xls-APC_interactome-Gene_Names; pr200740a_si_002.xls-Localization_APC_interactors-Gene_name
Caption: pr200740a_si_002.xls

Genes (18): AMER1, APC, ARHGAP21, ATAD3A, AXIN1, CCDC88A, CSNK1A1, CTNNA1, CTNNB1, FBXW11, GAPVD1, GSK3A, GSK3B, PPP2R1A, SACK1B, SKP1, SNX24, SSBP1
Column: pr200740a_si_002.xls-Axin-1_interactome-Gene_Names
Caption: pr200740a_si_002.xls

Genes (7): CTBP1, CTBP2, CTNNB1, HIC2, KDM1A, LCORL, NOL4L
Column: pr200740a_si_002.xls-CtBP2_interactome-Gene_Names
Caption: pr200740a_si_002.xls

Genes (6): CTBP1, CTBP2, CTNNB1, HIC2, KDM1A, LCORL
Column: pr200740a_si_002.xls-CtBP2_interactome-ENSG
Caption: pr200740a_si_002.xls

Genes (9): CCDC88A, CSNK1E, DVL2, DVL3, EPB41L2, KCTD10, KCTD13, TNFAIP1, VANGL1
Column: pr200740a_si_002.xls-DVL2_interactome-Gene_Names; pr200740a_si_002.xls-Localization_DVL2_interactors-Gene_name
Caption: pr200740a_si_002.xls

Genes (8): CCDC88A, DVL2, DVL3, EPB41L2, KCTD10, KCTD13, TNFAIP1, VANGL1
Column: pr200740a_si_002.xls-DVL2_interactome-ENSG
Caption: pr200740a_si_002.xls

Genes (28): AMER1, ATAD3A, ATAD3B, AXIN1, CAVIN1, CCDC88A, CEP170, CLTC, CMAS, CSNK1A1, CTBP2, CTNNA1, CTNNB1, ERBIN, HERC2, HSPD1, JUP, KIF2A, KIFC3, MAEA, MAP7D1, MIGA1, NEURL4, PKP2, SACK1B, SKP1, SSBP1, WDR26
Column: pr200740a_si_002.xls-String_analysis_of_interactomes-BASED_ON_STRING_9_0
Caption: pr200740a_si_002.xls

Genes (17): AMER1, APC, ARHGAP21, ATAD3A, CCDC88A, CSNK1A1, CTNNA1, CTNNB1, FBXW11, GAPVD1, GSK3A, GSK3B, PPP2R1A, SACK1B, SKP1, SNX24, SSBP1
Column: pr200740a_si_002.xls-String_analysis_of_interactomes-Unnamed_3
Caption: pr200740a_si_002.xls

Genes (8): CCDC88A, CSNK1E, DVL3, EPB41L2, KCTD10, KCTD13, TNFAIP1, VANGL1
Column: pr200740a_si_002.xls-String_analysis_of_interactomes-Unnamed_9
Caption: pr200740a_si_002.xls

Genes (19): AMER1, APC, ARHGAP21, ATAD3A, AXIN1, CCDC88A, CSNK1A1, CSNK1D, CTNNA1, CTNNB1, FBXW11, GAPVD1, GSK3A, GSK3B, PPP2R1A, SACK1B, SKP1, SNX24, SSBP1
Column: pr200740a_si_002.xls-Localization_Axin-1_interactors-Gene_name
Caption: pr200740a_si_002.xls

Genes (5): CTBP1, CTBP2, CTNNB1, HIC2, KDM1A
Column: pr200740a_si_002.xls-Localization_CtBP2_interactors-Gene_name
Caption: pr200740a_si_002.xls

Paper: PMC3271738
